Paper: PMC12283746
Gene lists read by software from the paper's tables and supplementary files (Rummagene). Names were converted to human gene symbols, whatever the organism studied; row order is not kept.

Column: mmc2.xls-TableS3-id
Genes (999): OAS1, CYP4F22, LYST, CYP1B1, PIK3AP1, MYL12A, EREG, CXCL16, ITGAL, PLD4, TDRD9, SNED1, NDUFB5, SVIL, HAGH, RTN3, GLRX, APOBEC3A, XAF1, SIDT2, BIN2, F5, SLC25A37, PDLIM5, PIK3CG, ITGA4, MT-CO3, GCH1, YIF1A, ANKRD22, CKS1B, PABPC4, ARPC2, MRPS21, MX2, ENY2, QPCT, IFITM3, DUSP5, SRP14, NDUFB3, EIF5A, MYOF, CEACAM3, CCDC12, FGD2, C9orf78, PLBD1, HLA-DQA2, SOD1, CSTA, HEXB, DRAP1, MNDA, CCM2, TMEM71, RHOA, FUOM, HEG1, BNIP3L, POMP, TMSB10, SUMO2, CFD, LILRA5, INSIG1, RAP1GAP2, MTPN, HLA-F, SEC11A, AIF1, RPL36A, PRELID1, ACAA1, NKTR, TIMP1, LYZ, SAMSN1, LGALS9, RAB27A, RPL18, POLR2L, DUSP2, SAT1, RPS25, HP, NACA, CD163, PARP14, FABP5, METTL9, NUTF2, RPL18A, APRT, RETN, TMEM120B, SH2D3C, COX7A2, TPMT, TRIM14, NEXN, PPM1L, GPR183, PXN, RPL30, CEBPD, EVL, NHP2, DYSF, GLT1D1, NAMPT, RAB10, CMTM6, PTGER4, AGTPBP1, CD300C, EIF3E, PLCB1, CD53, PARK7, DSTN, ABI3, IFI44L, EIF2AK2, PSMA7, RGS12, EMB, IFI44, EZR, TSTD1, EEF2, HLA-DRB1, CKAP4, HSPH1, IRF2BP2, PSMA4, PRR5L, RBP7, CRISPLD2, RPA3, FCN1, HLA-DMA, LTB4R, COMMD6, NAAA, SPN, SH2D1B, EIF3K, C1QBP, SNN, OAZ1, ARL4C, C1orf162, MS4A6A, MYL12B, PGAM1, TMA7, ENTPD1, NT5C3A, CAPG, RPS20, PFDN2, PDIA6, SPCS1, PRMT2IP, CMTM2, OST4, PTGES3, FTL, ATP1A1, MAFB, SSNA1, CD52, CD93, GM2A, HNRNPDL, KLF12, IDH2, PAG1, TSPO, MGST2, ZDHHC1, TYROBP, RHOC, SERPING1, EVI2A, LILRB1, SCIMP, GADD45GIP1, PFN1, RPS3, BLVRB, CD300A, TRAPPC1, SFMBT2, BRK1, ID1, GSTK1, MPP7, ERH, CYFIP2, ISOC2, TXN, SH3BGRL3, BLVRA, HIF1A, SYTL1, LYL1, PRADC1, RPL36, MCL1, LRRK2, PTMA, OSTF1, SAMD4A, FCER1G, SIVA1, COX7C, CREB5, RPLP0, FOLR3, PARP12, CXCL10, CRTAP, GNG2, CMPK2, PPIB, SYNGR2, C1QB, RPL13, VASP, PSTPIP1, NAIP, HSP90AB1, CYP27A1, VDAC2, TPPP3, BST2, LAIR1, RPL11, MDH2, FTH1, RNASE1, HLA-DMB, NMI, CORO1B, HSP90AA1, SERPINB10, EIF1, PTPN22, PRDX1, RPL14, RHOB, PSME1, PHTF2, C19orf53, CIB1, PSMA5, CES1, TFEC, RGL1, RPL27, TBXAS1, MIF, EGR1, LRRC25, HLA-DOA, CX3CR1, MYO1G, PMVK, IFI35, DDX60, SCLT1, UBXN1, ADISSP, CD9, TNFAIP3, C11orf21, SNRPD2, DTX3L, SERPINB2, RPL29, RPS13, TAGLN2, CSK, HES4, RPS23, PPM1N, RPL5, COX4I1, RPS16, PYCARD, LILRB2, RNASET2, EIF3H, CALHM2, IVNS1ABP, LAMTOR1, TAOK3, TOMM7, NDUFB1, UQCRQ, ASAH1, MRPL13, MSR1, LYPD2, RGS2, CAMK1D, GPBAR1, NFKBIZ, CLEC4D, SRI, CPVL, BTK, SASH1, PEA15, RNF24, SAXO6, ANXA1, STXBP2, CDC42EP3, LILRA1, RPL37, PSME2, RPS6, COTL1, C3AR1, CYRIA, MAPKAPK3, SNX18, KNDC1, NFKBIA, HYCC1, TALDO1, FAM110A, MAGED2, CCT3, HSPB1, NEDD9, GBP2, NSMF, UTRN, PRDM1, TMSB4X, ACSL1, ARAP2, CSF1R, RNH1, CUX1, STAB1, SSB, SORBS3, AHR, CD37, CR1, CHCHD10, HEBP2, SNRPB, SRGN, KCNMA1, LY86, WARS1, RPL37A, RPL35, SAP18, LIMD2, MRAS, HLA-DRA, ST3GAL5, GPR137B, NR4A1, EPB41L3, ACTN1, NDUFB11, CAPZB, GAPDH, RPS7, GPR153, ARPC1B, RPS4X, FGFRL1, S100A12, ASGR2, SDHD, GUK1, TSC22D3, SIRPA, ALDH1A1, PSMB8, ZFP36L1, PHF19, AGTRAP, RPL13A, ICAM4, CLEC4E, PGLS, IKZF1, SP110, ANPEP, SPRED1, LFNG, TMEM179B, CMKLR1, PILRA, VPS35, TMPO, RPS21, SNAPC3, S1PR4, RPS12, RPS27L, SLC2A6, PARP9, PTAFR, WSB1, RPL7, RPSA, MRPS35, EML4, CTSL, LIPA, NPC2, UBB, CAMK2D, GNGT2, SLC31A2, RGS19, CCL2, RPL23, KLF3, MYL6, HLA-DPB1, CDA, RAN, IFI6, CST3, PPCDC, TBC1D8, RGL4, CD86, ISG20, RRAS, NDUFC1, HERC5, TUBA1B, SAMD9, RASSF5, ACTB, ZNF467, PSMC4, ARL6IP4, CLMN, ASGR1, RPS14, TUBB1, ABCC3, ADA, PLAGL2, UQCRH, SNRPF, PPDPF, COX5A, RNF207, IFITM1, HMOX1, LTB, PPP1CA, MT-ND4, CDKN1C, RAP1B, SIGLEC1, IFITM2, HSPE1, ICAM3, RPS15, CTSD, ANXA5, SERPINA1, IFIT1, UNC119, MARCKS, UXT, NDUFAF3, APLP2, HLA-A, DNPH1, PSMD8, P2RX1, SMDT1, CEP15, ALOX5AP, YBX3, RPL3, CCT5, TMEM258, TBC1D10C, RPL41, MTHFD2, CD83, TMEM9B, UBE2L6, RPL21, S100A8, DEDD2, AIG1, NFATC1, CACYBP, SERF2, GSTA4, CD14, RASGRP2, CDH23, TNFRSF1B, PADI2, RPS19, CALM1, ABRACL, EPS8, CD74, KDM1B, RHOG, CLU, PDCL3, TREM1, TNFSF13B, CHST2, MAP2K6, TNFSF10, GFRA2, SFTPD, RPS5, RPS27, CD63, CKB, HLA-E, LGALS2, OAZ2, NEDD8, NUB1, RPS29, NDUFB2, RPL15, MEGF9, SELL, OASL, C5AR1, GDI2, RPL24, CHST7, CDKN1A, SLCO4C1, RPL38, FCGR3B, EDF1, GBP5, MT-CO2, UBASH3B, FAM32A, GSTP1, GMFG, CALR, PPP1R17, PARP1, EPB41L2, MTSS1, CARD16, DECR1, FCGR1A, S100A6, PF4, NOTCH4, SLC25A3, SLC44A2, CD4, HCST, COX7A2L, PLP2, HMGN2, CD1D, MS4A7, ANXA2, PTP4A3, NRG1, SYNGR1, NAP1L1, HLA-DPA1, IGFBP6, VAMP8, HSH2D, FMNL2, CCR2, NCF1, ISG15, C1QC, PCGF5, CYTIP, UQCR10, PAPSS2, PDCD5, TSPAN14, ATP6V1F, ETHE1, SGPP1, ATP6V1G1, SLC25A5, H2AZ1, VCAN, IL17RA, FBXL5, LYNX1, RNF144B, ATG3, COX6A1, PPIF, AQP9, COX6C, VMA22, SUPT4H1, CCDC88C, FCGRT, SLC7A7, FBP1, CDK6, PKN1, LDHA, APOL6, S100A4, CYC1, EEF1A1, B2M, PTPN13, RBX1, BCAP31, TMEM170B, S100A9, UQCRB, EPSTI1, CLEC2B, RPS10, ACTG1, SNX9, CORO1A, NDUFS6, RPL9, S100A10, CD40, BLOC1S1, MGST3, HES1, EIF4A2, TMEM134, NDUFB4, TCF7L2, NDUFA1, TPT1, RHOF, TADA3, IFIH1, CLEC4F, RPS24, LAP3, COX8A, BAX, EIF3F, RPL7A, LST1, MAP3K8, UBA52, BHLHE40, LY6E, CABP4, RPLP2, IER3, TAGLN, HMGB2, LPAR6, APH1B, TNFRSF14, EMP3, DDIT4, TPI1, FNDC3B, C1QA, SCO2, LYN, MT2A, AP2S1, THBS1, CLEC10A, MYD88, RPS27A, SERPINB1, GNG5, WLS, RNASE2, HLA-DQB1, VNN2, ENHO, G0S2, SECTM1, HIGD2A, IFI30, SEC61G, TBCB, FOSB, SLC2A3, SYT17, RNASE6, POU2F2, WASF2, CIRBP, MT-CO1, APOBEC3G, KLF10, PTPN1, ITGAM, VPS29, PRDX4, HSPA8, RPS15A, AP1S2, RPS11, RPLP1, MGLL, PTPRE, ARL6IP5, RPS18, TKT, HINT1, TYMP, ZNF703, RPL34, LGALS3BP, CNIH4, TUBB, RGS10, LCP2, TNFAIP6, EIF3D, CASP5, DBI, PRR5, CCR1, BID, S100P, PDIA3, ACP2, ERP44, PADI4, ATP1B3, RNF149, CAMK1, CSF3R, FAU, PLAC8, BASP1, HSBP1, FKBP1A, HNRNPA1, GLIPR2, MT1F, TNFRSF8, SAMD9L, ZNF706, RPS8, RPL22, NFE2, NDUFA13, RPL10A, PTPRC, L1TD1, LGALS3, SMARCD3, CHCHD2, ANXA4, SCRN1, SLC5A10, CPD, MS4A4A, NDUFS5, FES, SLIRP, RAB8A, RPL39, RPL32, PFKL, CCL3, RAC2, ARRB1, RAB37, IFI16, CLIC1, LGALS1, LMNA, PPA1, SSR2, TRIM22, SKP1, PKM, GAS7, CALML4, NDUFA6, HLA-DQA1, PARP8, RIGI, FPR1, FCGR3A, STEAP4, LYSMD2, MAD1L1, RPL12, APOBEC3C, SPI1, ARHGAP26, ITGB1, ICAM2, FAM162A, STK10, VIM, SLFN5, MGST1, RPL19, IL21R, COX7B, FPR3, SIGLEC10, S100A11, HCK, FAM89B, SLAMF7, ADD2, GBP1, SNX3, RPL35A, F13A1, OAS3, CYBA, ST13, SELPLG, PRR13, ZBED11, VDAC1, LDHB, NDUFS7, M6PR, MARCO, POLD4, RSAD2, CYCS, BST1, RPS9, NDUFA5, RPS26, KCTD12, TUBA1A, RPL28, SSBP4, CRIP1, SETBP1, RBBP8, ARID5B, YBX1, RABGAP1L, HELZ2, GRN, XYLT1, RPL31, USP18, HLA-B, TMEM123, PTGIR, PSMB10, RFTN1, NUP214, QPRT, AP2A1, SNRPG, RPL8, TESC, CD79B, CREG1, MPC1, EEF1D, EAF2, BTF3, ANXA6, SNRPC, UCP2, IFIT2, IL1RN, ALDH2, FXYD5, IRS2, ACTR3, CCND3, UNC93B1, ARHGDIB, CFP, VAMP5, RPL36AL, SCGB3A1, PSMB9, SGK1, SSR4, HLA-DRB5, PGK1, SORL1, VPS53, IFIT3, CD68, ATF5, CD47, P2RY10, RPL26, PSMB1, RUNX3, ITLN1, RPS28, PTPN6, TMC6, CALM2, BCL2A1, CD36, VMO1, IL1B, CASP1, SLC40A1, SWAP70, RPL17, BANF1, CDC42EP4, ID2, MT1X, PID1, COPE, RAB24, GNG11, ARPC3, NDUFA12, NLRP12, KLF2, STAT1, OAS2, PSAP, MRPL18, MARCKSL1, CEBPB, RPS2, HLA-C, COXFA4, NLRP3, SDHB, ADK, GBP4, PHPT1, PPIA, RPL10, NPM1, RPL6, RPL23A, RNF213, CSTB, CFL1, HCLS1, PLD3, GPX4, PFDN5, C19orf38, EEF1B2, TMEM59, COX6B1, NME1, PGD, RPS3A, CTSC, DOK2, PTP4A2, PROK2, GCA, SH3BGRL, IL13RA1, MSRB1, COX5B, IRF7, MBD2, CDK2AP2, NDUFV2, BIRC3, MX1, CD48, JUN, LMNB1, PLSCR1, RPL27A, S100B, BATF3, IER5, RPL4, FOS
